Paper: PMC13815218 (part 2 of 3)
Gene lists read by software from the paper's tables and supplementary files (Rummagene). Names were converted to human gene symbols, whatever the organism studied; row order is not kept.

Column: mmc6.xlsx-Suppl_Table_5-Supplementary_Table_5_Adipocytes_show_the_largest_number_of_differentially_expressed_genes_FDR_0_05_by_the_cardiometabolic_traits
Genes (2139): AAAS AACS AADAT AASDHPPT AASS ABAT ABCA1 ABCC1 ABCC3 ABCC4 ABCC9 ABCF3 ABHD12 ABHD15 ABHD2 ABHD5 ABLIM1 ABLIM3 ABTB1 ABTB2 ACACB ACADL ACADM ACADVL ACE ACER2 ACER3 ACOX1 ACP2 ACSL1 ACSM6 ACSS3 ACTG1 ACTN1 ACTN4 ACTR10 ACTR5 ACVR1 ACVR1C ACVR2A ACVRL1 ADAM12 ADAM9 ADAMTS1 ADAMTS10 ADAMTS12 ADAMTS2 ADAMTS3 ADAMTS5 ADAMTS6 ADAMTS7 ADCK1 ADCK5 ADCY5 ADCY7 ADGRA2 ADGRD1 ADGRF5 ADGRL1 ADGRL2 ADH1B ADHFE1 ADIPOQ ADIPOR2 ADIRF ADM ADNP2 ADORA1 ADPRM ADRA1B ADRM1 AEBP1 AFF3 AFG1L AFG3L2 AGA AGFG1 AGO4 AHNAK AHR AIG1 AK9 AKAP1 AKAP19 AKAP6 AKAP7 AKAP8 AKR1C1 AKR1C3 AKT1 ALDH16A1 ALDH1L1 ALDH1L2 ALDH2 ALDH4A1 ALDH6A1 ALDH8A1 ALK ALPK3 AMD1 AMDHD2 AMN AMOTL1 AMOTL2 AMPD3 AMY2B AMZ2 ANAPC5 ANGPT1 ANGPT4 ANGPTL5 ANKDD1A ANKFY1 ANKHD1 ANKMY1 ANKRD13C ANKRD26 ANKRD30A ANKRD33B ANKRD36B ANKRD36C ANKRD42 ANKRD53 ANKS1B ANO3 ANTXR1 ANXA1 ANXA11 ANXA2 ANXA6 ANXA7 AOX1 AP2M1 AP2S1 AP4E1 AP5B1 APBB1IP APBB2 APMAP APOB APOD APOLD1 APPBP2 AQP1 ARAP1 AREL1 ARF3 ARF4 ARG2 ARHGAP10 ARHGAP20 ARHGAP21 ARHGAP26 ARHGAP28 ARHGAP29 ARHGAP32 ARHGAP42 ARHGDIA ARHGEF10 ARHGEF10L ARHGEF16 ARHGEF26 ARHGEF28 ARID1B ARID3A ARID4A ARID4B ARIH1 ARL6IP1 ARL6IP6 ARMC2 ARMC9 ARMH1 ARNT ARNT2 ARPC1B ARPC5 ASAH1 ASAP2 ASCC3 ASH1L ASH2L ASTN1 ATAD2 ATF2 ATL2 ATL3 ATOSA ATP10A ATP13A3 ATP1A2 ATP2B1 ATP2C1 ATP5F1D ATP5MC1 ATP5ME ATP5PD ATP6V0B ATP6V0C ATP6V1A ATP6V1D ATP6V1G1 ATP8B1 ATP9B ATR AUH AURKAIP1 AVIL AVP AVPI1 AZGP1 AZI2 B3GAT2 B3GLCT B3GNT5 B4GALT5 BACE2 BACH2 BAG3 BAG4 BASP1 BAZ2B BBOF1 BBOX1 BBS5 BBS9 BBX BCKDHB BCL2L13 BCL6 BCO2 BDH1 BEST2 BFAR BHMT2 BICC1 BICD1 BLCAP BLOC1S1 BLTP2 BMAL1 BMAL2 BMERB1 BMP3 BMPER BNC2 BNIP3 BNIP3L BOK BPHL BRAF BRD3OS BRD8 BRF2 BRIP1 BROX BTBD19 BTC BTG1 BTG2 BTG3 C10orf143 C11orf58 C14orf180 C16orf46 C19orf25 C1QB C1QTNF7 C1RL C1S C1orf185 C1orf198 C3 C5 C6 C6orf132 C9orf72 CACHD1 CACNB1 CADM1 CADM2 CALCRL CALM1 CALR CAMK1D CANX CAP2 CAPN2 CAPN7 CAPNS1 CAPS2 CARD18 CARMIL1 CASQ2 CATSPERB CATSPERG CATSPERT CAVIN1 CBFA2T2 CBLB CCDC107 CCDC124 CCDC126 CCDC152 CCDC158 CCDC181 CCDC200 CCDC28A CCDC3 CCDC50 CCDC59 CCDC80 CCDC83 CCDC9B CCN2 CCN5 CCNB1IP1 CCND1 CCND2 CCND3 CCNF CCT5 CD109 CD151 CD200 CD40 CD59 CD72 CD83 CD9 CD96 CDC34 CDC5L CDH11 CDH20 CDHR3 CDK12 CDK14 CDKL1 CDKN1A CDKN2B CDKN2C CDO1 CEACAM1 CEBPA CEBPB CEBPD CEBPZ CECR2 CELF6 CENPC CENPP CEP120 CEP41 CEP70 CEP76 CEP83 CERK CERS3 CERT1 CFAP100 CFAP221 CFAP299 CFAP57 CFAP69 CFD CFL1 CGGBP1 CHCHD1 CHD1 CHD7 CHD9 CHEK2 CHKA CHMP5 CHPT1 CHST3 CHST4 CHTF18 CIART CIBAR1 CIDEA CITED2 CKB CKLF CLASP1 CLDN18 CLDN5 CLDND2 CLIC1 CLIP1 CLIP2 CLIP3 CLN8 CLOCK CLPTM1 CLPTM1L CLU CLUH CLVS1 CMPK1 CMTM3 CMTM8 CNGB3 CNKSR3 CNN3 CNNM2 CNOT1 CNOT12 CNTFR CNTLN CNTN2 CNTN6 COBLL1 COL11A1 COL12A1 COL13A1 COL15A1 COL16A1 COL3A1 COL4A4 COL5A1 COL5A2 COL5A3 COL6A1 COL6A2 COL6A6 COMT COQ10B COQ8A COQ9 CORO1C COTL1 COX17 COX4I1 COX6C COX7A1 CPAMD8 CPE CPM CPNE4 CPPED1 CPSF6 CRACR2B CREB3L2 CREB5 CRIP1 CRPPA CRTC3 CRYBG2 CSF1 CSMD2 CSPG4 CSPP1 CSRP2 CSTPP1 CTBS CTDSPL2 CTH CTIF CTNNA3 CTNNB1 CTNND1 CTPS1 CTSD CTTNBP2 CTTNBP2NL CUBN CUL1 CWF19L1 CXCL17 CXXC1 CYB561A3 CYB5A CYBA CYP11A1 CYP27A1 CYP2U1 CYP3A4 CYP3A43 CYP3A7 CYP4X1 CYP4Z1 DAB2 DAB2IP DAD1 DAPK1 DAPK2 DAPK3 DAPL1 DBNL DBP DBT DCC DCHS2 DCLK1 DCLK2 DCLRE1C DCT DCTN3 DCUN1D4 DCXR DDAH1 DDB2 DDI2 DDIT3 DDR2 DDX46 DDX5 DDX60L DECR1 DEDD DEMA1 DENND10 DENND2B DENND5A DENND5B DGAT1 DGKI DHDDS DHFR DHRS3 DHRS9 DHTKD1 DHX36 DIAPH3 DIO1 DLAT DLD DLG1 DLG5 DLGAP4 DLST DMC1 DMGDH DMRT2 DMRTA1 DNAAF9 DNAH14 DNAH5 DNAH7 DNAJB1 DNAJC1 DNAJC5B DNASE2 DNHD1 DNM1L DNMBP DOCK3 DOCK4 DOCK5 DOCK6 DOCK8 DOK5 DPF2 DPT DPYD DRAP1 DRC8 DSCAML1 DSEL DSG2 DTD2 DTNA DTNB DTX1 DTX2 DTX4 DTYMK DUSP4 DUSP6 DYNC1H1 DYNC1I1 DYNLL1 DYNLT2B DZIP1L EAPP EBF2 EBNA1BP2 ECD ECE1 ECHDC2 ECI1 ECI2 ECM2 ECT2 EDC3 EEA1 EEIG1 EFCAB13 EFCAB3 EFEMP1 EFHC1 EFNA1 EGLN2 EHBP1 EHD2 EHD4 EHMT2 EIF4EBP2 EIF5 EIPR1 ELAPOR2 ELF2 ELMO1 ELN ELP3 EMB EMC3 EML5 EMP2 ENAH ENC1 ENO1 ENO4 ENOSF1 ENOX1 ENTPD4 EPB41L3 EPB41L5 EPC1 EPDR1 EPHA4 EPM2A EPM2AIP1 EPN1 EPS8 ERCC1 ERCC6 ERCC8 ERMAP ERMP1 ERO1B ESR1 ESRRG ESYT2 ETF1 ETFA ETFB ETV6 EVA1C EWSR1 EXOSC2 EXT1 EYS F5 FABP5 FADD FADS3 FAM110A FAM13A FAM149A FAM161A FAM162A FAM171A1 FAM20C FAM222A FAM241A FAM32A FAM47E FAM89A FANCC FAR1 FAR2 FAS FASN FAT2 FAT3 FAT4 FBLN1 FBLN2 FBN1 FBXL13 FBXL18 FBXL20 FBXL22 FBXL7 FBXO11 FBXO17 FBXO21 FBXO27 FBXO46 FBXW8 FCHSD2 FFAR4 FGD4 FGD5 FGF1 FGF10 FGF7 FGR FHIP2B FHL2 FHOD1 FHOD3 FIG4 FIS1 FKBP4 FLRT2 FMNL1 FMNL2 FMNL3 FMO2 FMOD FN1 FN3K FNBP1 FNBP1L FNDC3B FOXC1 FOXJ2 FOXN4 FOXP2 FOXP4 FREM1 FRMD4A FRMD6 FRY FSD1L FSIP1 FSTL1 FSTL3 FTO FUCA2 FUS FYN GABARAPL2 GALNT1 GALNT10 GALNT13 GALNT15 GALNT16 GALNT17 GALNT8 GAREM1 GARIN1A GARRE1 GASK1B GATA3 GATAD2B GC GCA GCDH GCLM GCNT2 GCOM1 GDA GDAP2 GEM GHR GIMAP8 GINS3 GJC1 GLB1 GLIPR2 GLIS1 GLIS3 GLRA1 GLS GLUL GLYCTK GMCL1 GMDS GMFB GNA12 GNB2 GNE GNG11 GNG2 GNG7 GNPDA1 GNPTAB GNRHR GNS GOLGA2 GOLGA3 GOLGA6L7 GOLGA8A GPAM GPAT3 GPATCH11 GPBP1 GPC6 GPD1L GPHN GPI GPNMB GPR146 GPR156 GPR180 GPR39 GPT GPT2 GPX1 GRAMD1A GRB14 GRHL1 GRIA4 GRIK2 GRIN2D GRIP1 GRK3 GRK5 GRM3 GRN GRPEL1 GRTP1 GSDMB GXYLT2 GYS1 GYS2 H2AZ2 H2BC21 H3-3B HACD1 HACE1 HACL1 HADH HARS1 HBP1 HBS1L HCAR2 HDAC7 HDAC9 HDHD5 HEATR5B HECA HECTD1 HEG1 HERPUD1 HES1 HEY2 HFM1 HIBADH HIF1A HIF3A HIGD1C HINT1 HIVEP3 HK2 HLA-DMA HLA-DPA1 HLA-DQB1 HLA-DRA HLA-DRB1 HLF HLTF HMCES HMCN1 HMGN3 HMGXB4 HMOX1 HNRNPC HNRNPU HORMAD2 HOXD3 HP1BP3 HPGD HPS4 HRAS HRCT1 HROB HS2ST1 HS3ST2 HSD11B1 HSDL2 HSF1 HSF2 HSP90B1 HSPA12A HSPA14 HSPA8 HSPB7 HSPB8 HSPG2 HTRA1 HTT HYCC1 HYCC2 HYLS1 IARS2 ICAM2 ID2 IER2 IER3 IER5L IFFO1 IFITM1 IFITM10 IFITM2 IFNGR2 IFT122 IFT43 IFT46 IGFBP5 IGIP IGSF10 IL12RB2 IL15 IL16 IL17RA IL17RC IL6R IL7 ILK ILRUN ING1 INSR INTS3 INTS7 INTS9 IQCJ IQGAP1 IRAK3 IRS1 IRS2 IRX1 ISOC1 ITGA1 ITGA11 ITGA2B ITGA3 ITGA5 ITGA9 ITGAX ITGB1BP1 ITGB5 ITGBL1 ITIH5 ITPKC ITPR2 ITPRID2 IVNS1ABP IZUMO4 JAK1 JAK2 JAKMIP2 JDP2 JMJD8 JMY JPH2 JPT2 JUNB JUP KANK2 KANK3 KANK4 KAZN KCNA2 KCNB1 KCND2 KCNE1 KCNIP2 KCNK12 KCNMB3 KCNQ3 KCNU1 KCTD1 KCTD10 KCTD12 KCTD7 KCTD8 KDELR1 KDM5B KDM7A KGD4 KIAA0040 KIAA0513 KIAA1217 KIAA1671 KIAA1958 KIDINS220 KIF16B KIF19 KIRREL1 KLB KLF11 KLF12 KLF15 KLF2 KLF7 KLHL24 KLHL29 KLHL3 KLHL30 KMO KNL1 KRT5 KRTCAP2 KSR1 L2HGDH L3MBTL1 L3MBTL3 LACTB LAMA4 LAMA5 LAMB2 LAMB3 LAMTOR4 LARGE1 LARP1 LARP6 LASP1 LASP1NB LBP LBR LCA5 LCORL LCP1 LDHD LDLRAD4 LEP LGALS12 LHFPL2 LHFPL4 LIMCH1 LIN52 LIN7A LIN7B LIN9 LIPA LIPE LMBR1L LMBRD1 LMCD1 LMO7 LMOD1 LONRF1 LOX LOXL1 LOXL2 LOXL3 LPIN1 LPL LRIG1 LRP1 LRP11 LRP1B LRR1 LRRC8B LRRC8D LRRIQ1 LRRK1 LRRK2 LSM4 LSM6 LTBP2 LTBP3 LTBP4 LUM LURAP1L LY86 LYRM2 LYSMD3 MAB21L1 MACF1 MACROH2A2 MADD MAFK MALT1 MAML2 MAN2A2 MAP1B MAP2K1 MAP3K20 MAP3K8 MAP4 MAP4K3 MAP4K4 MAPK10 MAPK1IP1L MAPK8 MAPRE2 MARCHF5 MARCKS MATCAP2 MATR3 MAZ MBD2 MBIP MBP MCCC1 MCF2L2 MCRIP1 MCU MDFIC MECR MED15 MED28 MED6 MED9 MEDAG MEF2B MELK MEP1B MESP1 MET METTL14 METTL22 METTL2B MEX3C MFAP5 MIB1 MICAL3 MICU3 MIDEAS MINDY4 MINK1 MIS12 MIS18BP1 MITF MKLN1 MKNK2 MKX MLH3 MLLT1 MLYCD MMP16 MMP19 MMP24OS MMP27 MOB3B MOB4 MOCS1 MOGAT1 MPDZ MPHOSPH8 MPHOSPH9 MPP7 MPZL1 MRC2 MRFAP1 MRPL18 MRPL41 MRPL54 MRPS23 MRPS25 MRPS26 MRRF MRTFB MSH2 MSH4 MSH6 MSRB3 MTARC1 MTCH2 MTHFD1 MTHFD2L MTMR14 MTOR MTRFR MTSS1 MTUS1 MUC15 MUSK MVP MX2 MXD1 MXI1 MXRA7 MYC MYG1 MYL12B MYL6 MYL9 MYLIP MYLK MYO1B MYO1C MYO1D MYO1E MYO1H MYOF MYOT MYOZ2 N4BP2L2 NAA11 NAA50 NAAA NAALAD2 NAB1 NABP1 NACC2 NALCN NAMPT NASP NAV2 NBEA NBPF26 NCAM2 NCBP2AS2 NCKAP5L NCOA1 NCOA2 NDFIP2 NDRG4 NDUFA6 NDUFAB1 NDUFAF1 NDUFAF2 NDUFS1 NDUFS4 NECAB1 NECTIN3 NEDD9 NEIL2 NEK6 NELFA NELL2 NEURL2 NEXN NFATC2 NFIA NFIB NFIC NFS1 NFU1 NFX1 NID2 NINJ2 NIPAL2 NIPSNAP3B NKAIN3 NLRC4 NLRP1 NME4 NMT2 NOD1 NOMO3 NOP53 NOP58 NOTCH2 NOTCH3 NOVA1 NOX4 NPAT NPC2 NPFFR2 NPHP1 NPR1 NPR3 NPY1R NPY5R NR1D1 NR3C1 NR4A1 NR4A3 NRBF2 NRDC NRIP1 NRP2 NSD3 NSMAF NT5C2 NT5C3B NTN1 NTN4 NTPCR NTRK3 NUAK1 NUBPL NUDT16 NUDT4 NUMBL NUP153 NUP98 NWD2 OARD1 OCA2 OGA OGFRL1 OGN ORC3 ORMDL3 OSBPL1A OSBPL6 OSBPL9 OSMR OSTN OXCT1 OXR1 P2RX6 P3H2 P4HA2 P4HB PACS1 PAFAH1B1 PAIP2B PALLD PAMR1 PAPPA PAPSS2 PARD3B PARVB PAXBP1 PAXIP1 PBX4 PC PCBD1 PCBP1 PCDH18 PCDH9 PCED1B PCF11 PCGF5 PCK1 PCK2 PCLO PCMTD1 PCNT PCNX2 PCNX3 PCSK5 PCSK7 PDAP1 PDCD7 PDE3A PDE3B PDE4B PDE4DIP PDE8A PDGFD PDHB PDHX PDK2 PDK4 PDLIM1 PDLIM2 PDLIM3 PDP2 PECR PEDS1 PELI2 PEMT PER1 PER3 PERP PEX19 PEX6 PFKFB3 PFN1 PGM1 PGR PGRMC2 PHACTR2 PHACTR3 PHC3 PHF1 PHF10 PHF13 PHF19 PHF3 PHIP PHKG1 PHLDB1 PHLPP1 PHYHD1 PIBF1 PICALM PID1 PIEZO1 PIK3C2A PIK3CA PIM1 PIM3 PIP5K1B PITPNC1 PKD1L2 PKD2 PKM PKP2 PKP4 PLAAT3 PLAC9 PLAG1 PLCD3 PLD5 PLEKHA1 PLEKHG3 PLEKHG5 PLEKHG7 PLEKHH3 PLEKHM1 PLEKHO2 PLIN1 PLIN5 PLPP1 PLXDC2 PLXNA2 PLXNB2 PMEPA1 PML PMM2 PNPLA8 POGK POLE4 POLK POLR2G POLR2J3 POLRMT POU2AF3 PPA1 PPARA PPARG PPARGC1A PPARGC1B PPCDC PPFIBP2 PPIB PPIC PPIL4 PPM1H PPP1R10 PPP1R12A PPP1R13B PPP1R13L PPP1R16A PPP1R1B PPP1R2 PPP1R36 PPP1R3E PPP1R9A PPP2CA PPP2R5A PPP3CC PPP3R1 PRDM16 PRDX1 PRDX6 PRELP PRIMA1 PRKAG2 PRKAR2B PRKCQ PRKD1 PRMT3 PRMT7 PROS1 PRPF39 PRRX2 PRTFDC1 PRTG PRUNE2 PSAP PSMA1 PSMD14 PSMD2 PTBP1 PTBP2 PTCHD4 PTDSS1 PTGER4 PTGR1 PTK7 PTMA PTPDC1 PTPN11 PTPN12 PTPN3 PTPRD PTPRJ PTPRK PTPRQ PTPRU PUS7L PXDC1 PXMP2 QPCTL QTGAL QTMAN RAB11A RAB1B RAB21 RAB23 RAB28 RAB29 RAB2A RAB30 RAB31 RAB7B RAD51D RAD54L2 RADIL RANBP3L RAP1GDS1 RAPGEF4 RAPH1 RAPSN RARA RARB RARRES2 RASD1 RASGRP3 RASL10B RASSF3 RASSF6 RBBP4 RBM48 RBMS1 RCAN1 RCL1 RCOR1 RECK REL RERE REV1 REV3L RFC1 RFESD RFFL RFLNA RFTN2 RFX1 RFX2 RGL1 RGMB RGS14 RGS17 RGS22 RGS3 RGS6 RHOB RHOBTB1 RHOT1 RIC3 RIC8B RIDA RIGI RILPL2 RIMBP2 RIMKLB RIN2 RIOK2 RIPOR1 RMC1 RNASE1 RND3 RNF111 RNF125 RNF13 RNF130 RNF138 RNF141 RNF144B RNF157 RNF168 RNF19A RNF32 ROBO3 ROCK2 ROR1 ROR2 RORB RORC RPA1 RPA3 RPAIN RPGRIP1L RPL19 RPL22 RPL23 RPL23A RPL28 RPL3 RPL30 RPL37 RPL5 RPLP0 RPP25L RPP38 RPS13 RPS19BP1 RPS24 RPS25 RPS28 RPS6KL1 RPS7 RRAGD RRAS2 RRBP1 RRM2B RSBN1L RSPH3 RSPO1 RSPO3 RTKN RTN1 RTN3 RUNX1 RUSC2 RYK S100A4 S100B SAMD12 SAMD4A SAMHD1 SANBR SAP130 SAP30BP SARNP SASH1 SCARA5 SCARB1 SCFD1 SCFD2 SCIN SCMH1 SCN11A SCN9A SCP2 SCRN2 SDE2 SDK1 SDR42E2 SEC22C SEC24D SEC31A SEMA3A SEMA3B SEMA3C SEMA4B SEPTIN10 SEPTIN11 SERBP1 SERF2 SERHL2 SERPINE1 SERPINE3 SERPINF1 SETD6 SETD7 SF1 SFMBT1 SFRP1 SFRP4 SFXN2 SGCB SGCZ SGIP1 SGK3 SGMS2 SGPL1 SGSM1 SH2B1 SH2D4A SH3BGRL3 SH3D19 SH3PXD2B SH3RF1 SH3RF2 SH3RF3 SHISA6 SHLD2 SHMT1 SHOC1 SHTN1 SIDT2 SIK2 SIN3A SIPA1L1 SIPA1L2 SIRT5 SIRT6 SIX4 SKI SKP2 SLBP SLC12A2 SLC12A6 SLC13A4 SLC14A1 SLC14A2 SLC15A2 SLC15A5 SLC16A10 SLC16A7 SLC19A2 SLC1A3 SLC22A23 SLC22A25 SLC22A4 SLC22A5 SLC24A3 SLC25A11 SLC25A21 SLC25A23 SLC25A27 SLC25A29 SLC25A33 SLC25A37 SLC27A2 SLC29A1 SLC2A4 SLC2A4RG SLC35A3 SLC35C1 SLC35E3 SLC35F1 SLC38A11 SLC38A2 SLC40A1 SLC41A2 SLC43A1 SLC45A4 SLC46A3 SLC4A4 SLC60A2 SLC7A1 SLC7A10 SLC8A1 SLC9B2 SLCO3A1 SLIT2 SLTM SMAD1 SMAD3 SMAD4 SMAD6 SMARCA5 SMARCD3 SMCHD1 SMIM14 SMIM15 SMIM3 SMIM36 SMIM8 SMPD1 SMYD2 SNAP23 SNCG SNED1 SNRPB SNRPD2 SNTB1 SNTG2 SNX10 SNX13 SNX25 SNX9 SOAT1 SOBP SOCS1 SON SORBS1 SORT1 SOS1 SOX5 SP100 SP4 SPAAR SPAG17 SPAG9 SPARC SPATA17 SPATA18 SPATA9 SPCS1 SPDYE2 SPECC1L SPG21 SPINDOC SPON2 SPRED1 SPRY1 SPRY4 SPTB SPX SQOR SRFBP1 SRGAP1 SRGAP2 SRGAP2C SRP14 SRRM1 SRSF1 SRSF7 SS18L1 SSBP1 SSH1 ST3GAL4 ST3GAL5 ST3GAL6 ST8SIA4 STARD13 STARD3 STAT1 STAT3 STAT4 STAT5A STAT5B STBD1 STEAP2 STIM1 STK11IP STK17A STK17B STK24 STK31 STK32A STK38L STOM STOX1 STPG2 STRBP STX11 STX17 STX2 SUCLG1 SUGCT SULF1 SURF1 SUV39H2 SVEP1 SVIP SVOP SWAP70 SYCP1 SYCP3 SYNDIG1 SYNE1 SYNJ1 SYNPO2 SYT17 TAC4 TACR1 TAF10 TAF1B TAF3 TAGLN TAGLN2 TANC1 TARBP1 TARS3 TBC1D12 TBC1D20 TBC1D22A TBC1D24 TBC1D32 TBC1D8 TBC1D9 TBCB TBL1XR1 TBX15 TBX18 TCEA3 TCERG1 TCF25 TCP10L TCP11L1 TDRP TECR TEF TEK TENM3 TENM4 TENT5A TET2 TEX14 TEX29 TEX48 TF TFCP2 TFCP2L1 TFEB TFPI TGDS TGFB2 TGFBR2 TGM3 TGOLN2 THADA THAP6 THBS1 THBS4 THRSP THSD1 THSD4 THYN1 TIAM1 TIE1 TIGAR TIGD5 TIMP2 TIPIN TK2 TLCD2 TLCD4 TLK2 TLN1 TLN2 TM2D3 TM4SF19 TM7SF2 TMA16 TMA7 TMBIM4 TMCC3 TMEM100 TMEM132C TMEM144 TMEM14A TMEM160 TMEM178A TMEM18 TMEM200B TMEM220 TMEM25 TMEM263 TMEM38B TMEM43 TMEM67 TMEM94 TMPO TMPRSS5 TMSB10 TMUB1 TNFAIP3 TNFAIP8 TNFRSF10A TNFRSF11B TNFRSF25 TNIP1 TNRC6A TNRC6C TNS3 TOB1 TOGARAM2 TOMM7 TOR1A TP53INP2 TPGS2 TPI1 TPM2 TPRG1L TRA2A TRA2B TRAK1 TRAM2 TRARG1 TRDMT1 TRDN TREH TRHDE TRIM2 TRIM24 TRIM55 TRIM6 TRIP10 TRIQK TRMT11 TRPA1 TRPC1 TRPM1 TRPM2 TRPS1 TRUB1 TSC22D2 TSEN15 TSEN2 TSG101 TSGA10 TSHZ2 TSKS TSLIG3A TSNARE1 TSPAN3 TSPAN9 TST TTBK2 TTC13 TTC36 TTC38 TTC7A TTLL7 TTN TTPAL TUBA1B TULP3 TULP4 TUT4 TWIST1 TXN TXNIP TXNRD1 TXNRD3 TYR TYROBP U2SURP UACA UAP1 UBA6 UBAP1 UBB UBE2B UBE2E2 UBE2Q1 UBE2QL1 UBL3 UBL5 UBOX5 UBR1 UBR7 UBTD1 UBXN2A UCHL1 UCHL3 UFC1 UFD1 UGT3A1 ULK1 ULK2 ULK4 UMAD1 UNC13C UNC79 UNG UPF2 UPP2 UQCRH UQCRQ URB1 USF3 USP24 USP30 USP33 USP36 USP45 USP48 UST UTP23 UTS2B VAMP2 VAMP3 VDAC1 VEGFA VGLL3 VLDLR VMP1 VSTM4 WASF3 WASHC1 WBP2 WDFY2 WDPCP WDR19 WDR35 WDR41 WDR82 WDR86 WDR93 WLS WNT11 WNT3 WTAP WTIP WWC2 WWP2 WWTR1 XKR6 XPO1 XPOT XXYLT1 XYLB XYLT1 YAP1 YES1 YPEL1 YPEL2 YPEL5 YTHDC1 YWHAG ZBED5 ZBED8L ZBTB16 ZBTB21 ZBTB4 ZBTB48 ZBTB7C ZC2HC1A ZCCHC24 ZDHHC11B ZDHHC13 ZDHHC18 ZDHHC5 ZFAND5 ZFP36 ZFP36L2 ZFTRAF1 ZFYVE16 ZFYVE21 ZHX2 ZMAT3 ZMYM5 ZNF124 ZNF134 ZNF154 ZNF19 ZNF22 ZNF23 ZNF254 ZNF256 ZNF257 ZNF302 ZNF326 ZNF331 ZNF334 ZNF345 ZNF354A ZNF397 ZNF418 ZNF426 ZNF43 ZNF442 ZNF462 ZNF467 ZNF490 ZNF546 ZNF565 ZNF583 ZNF614 ZNF627 ZNF638 ZNF644 ZNF654 ZNF667 ZNF669 ZNF670 ZNF69 ZNF737 ZNF766 ZNF780B ZNF791 ZNF793 ZNF804A ZNF844 ZNF92 ZRANB2 ZSWIM6 ZXDC

Column: mmc6.xlsx-Suppl_Table_5-Unnamed_1
Genes (2138): AAAS AACS AADAT AASDHPPT AASS ABAT ABCA1 ABCC1 ABCC3 ABCC4 ABCC9 ABCF3 ABHD12 ABHD15 ABHD2 ABHD5 ABLIM1 ABLIM3 ABTB1 ABTB2 ACACB ACADL ACADM ACADVL ACE ACER2 ACER3 ACOX1 ACP2 ACSL1 ACSM6 ACSS3 ACTG1 ACTN1 ACTN4 ACTR10 ACTR5 ACVR1 ACVR1C ACVR2A ACVRL1 ADAM12 ADAM9 ADAMTS1 ADAMTS10 ADAMTS12 ADAMTS2 ADAMTS3 ADAMTS5 ADAMTS6 ADAMTS7 ADCK1 ADCK5 ADCY5 ADCY7 ADGRA2 ADGRD1 ADGRF5 ADGRL1 ADGRL2 ADH1B ADHFE1 ADIPOQ ADIPOR2 ADIRF ADM ADNP2 ADORA1 ADPRM ADRA1B ADRM1 AEBP1 AFF3 AFG1L AFG3L2 AGA AGFG1 AGO4 AHNAK AHR AIG1 AK9 AKAP1 AKAP19 AKAP6 AKAP7 AKAP8 AKR1C1 AKR1C3 AKT1 ALDH16A1 ALDH1L1 ALDH1L2 ALDH2 ALDH4A1 ALDH6A1 ALDH8A1 ALK ALPK3 AMD1 AMDHD2 AMN AMOTL1 AMOTL2 AMPD3 AMY2B AMZ2 ANAPC5 ANGPT1 ANGPT4 ANGPTL5 ANKDD1A ANKFY1 ANKHD1 ANKMY1 ANKRD13C ANKRD26 ANKRD30A ANKRD33B ANKRD36B ANKRD36C ANKRD42 ANKRD53 ANKS1B ANO3 ANTXR1 ANXA1 ANXA11 ANXA2 ANXA6 ANXA7 AOX1 AP2M1 AP2S1 AP4E1 AP5B1 APBB1IP APBB2 APMAP APOB APOD APOLD1 APPBP2 AQP1 ARAP1 AREL1 ARF3 ARF4 ARG2 ARHGAP10 ARHGAP20 ARHGAP21 ARHGAP26 ARHGAP28 ARHGAP29 ARHGAP32 ARHGAP42 ARHGDIA ARHGEF10 ARHGEF10L ARHGEF16 ARHGEF26 ARHGEF28 ARID1B ARID3A ARID4A ARID4B ARIH1 ARL6IP1 ARL6IP6 ARMC2 ARMC9 ARMH1 ARNT ARNT2 ARPC1B ARPC5 ASAH1 ASAP2 ASCC3 ASH1L ASH2L ASTN1 ATAD2 ATF2 ATL2 ATL3 ATOSA ATP10A ATP13A3 ATP1A2 ATP2B1 ATP2C1 ATP5F1D ATP5MC1 ATP5ME ATP5PD ATP6V0B ATP6V0C ATP6V1A ATP6V1D ATP6V1G1 ATP8B1 ATP9B ATR AUH AURKAIP1 AVIL AVP AVPI1 AZGP1 AZI2 B3GAT2 B3GLCT B3GNT5 B4GALT5 BACE2 BACH2 BAG3 BAG4 BASP1 BAZ2B BBOF1 BBOX1 BBS5 BBS9 BBX BCKDHB BCL2L13 BCL6 BCO2 BDH1 BEST2 BFAR BHMT2 BICC1 BICD1 BLCAP BLOC1S1 BLTP2 BMAL1 BMAL2 BMERB1 BMP3 BMPER BNC2 BNIP3 BNIP3L BOK BPHL BRAF BRD3OS BRD8 BRF2 BRIP1 BROX BTBD19 BTC BTG1 BTG2 BTG3 C10orf143 C11orf58 C14orf180 C16orf46 C19orf25 C1QB C1QTNF7 C1RL C1S C1orf185 C1orf198 C3 C5 C6 C6orf132 C9orf72 CACHD1 CACNB1 CADM1 CADM2 CALCRL CALM1 CALR CAMK1D CANX CAP2 CAPN2 CAPN7 CAPNS1 CAPS2 CARD18 CARMIL1 CASQ2 CATSPERB CATSPERG CATSPERT CAVIN1 CBFA2T2 CBLB CCDC107 CCDC124 CCDC126 CCDC152 CCDC158 CCDC181 CCDC200 CCDC28A CCDC3 CCDC50 CCDC59 CCDC80 CCDC83 CCDC9B CCN2 CCN5 CCNB1IP1 CCND1 CCND2 CCND3 CCNF CCT5 CD109 CD151 CD200 CD40 CD59 CD72 CD83 CD9 CD96 CDC34 CDC5L CDH11 CDH20 CDHR3 CDK12 CDK14 CDKL1 CDKN1A CDKN2B CDKN2C CDO1 CEACAM1 CEBPA CEBPB CEBPD CEBPZ CECR2 CELF6 CENPC CENPP CEP120 CEP41 CEP70 CEP76 CEP83 CERK CERS3 CERT1 CFAP100 CFAP221 CFAP299 CFAP57 CFAP69 CFD CFL1 CGGBP1 CHCHD1 CHD1 CHD7 CHD9 CHEK2 CHKA CHMP5 CHPT1 CHST3 CHST4 CHTF18 CIART CIBAR1 CIDEA CITED2 CKB CKLF CLASP1 CLDN18 CLDN5 CLDND2 CLIC1 CLIP1 CLIP2 CLIP3 CLN8 CLOCK CLPTM1 CLPTM1L CLU CLUH CLVS1 CMPK1 CMTM3 CMTM8 CNGB3 CNKSR3 CNN3 CNNM2 CNOT1 CNOT12 CNTFR CNTLN CNTN2 CNTN6 COBLL1 COL11A1 COL12A1 COL13A1 COL15A1 COL16A1 COL3A1 COL4A4 COL5A1 COL5A2 COL5A3 COL6A1 COL6A2 COL6A6 COMT COQ10B COQ8A COQ9 CORO1C COTL1 COX17 COX4I1 COX6C COX7A1 CPAMD8 CPE CPM CPNE4 CPPED1 CPSF6 CRACR2B CREB3L2 CREB5 CRIP1 CRPPA CRTC3 CRYBG2 CSF1 CSMD2 CSPG4 CSPP1 CSRP2 CSTPP1 CTBS CTDSPL2 CTH CTIF CTNNA3 CTNNB1 CTNND1 CTPS1 CTSD CTTNBP2 CTTNBP2NL CUBN CUL1 CWF19L1 CXCL17 CXXC1 CYB561A3 CYB5A CYBA CYP11A1 CYP27A1 CYP2U1 CYP3A4 CYP3A43 CYP3A7 CYP4X1 CYP4Z1 DAB2 DAB2IP DAD1 DAPK1 DAPK2 DAPK3 DAPL1 DBNL DBP DBT DCC DCHS2 DCLK1 DCLK2 DCLRE1C DCT DCTN3 DCUN1D4 DCXR DDAH1 DDB2 DDI2 DDIT3 DDR2 DDX46 DDX5 DDX60L DECR1 DEDD DEMA1 DENND10 DENND2B DENND5A DENND5B DGAT1 DGKI DHDDS DHFR DHRS3 DHRS9 DHTKD1 DHX36 DIAPH3 DIO1 DLAT DLD DLG1 DLG5 DLGAP4 DLST DMC1 DMGDH DMRT2 DMRTA1 DNAAF9 DNAH14 DNAH5 DNAH7 DNAJB1 DNAJC1 DNAJC5B DNASE2 DNHD1 DNM1L DNMBP DOCK3 DOCK4 DOCK5 DOCK6 DOCK8 DOK5 DPF2 DPT DPYD DRAP1 DRC8 DSCAML1 DSEL DSG2 DTD2 DTNA DTNB DTX1 DTX2 DTX4 DTYMK DUSP4 DUSP6 DYNC1H1 DYNC1I1 DYNLL1 DYNLT2B DZIP1L EAPP EBF2 EBNA1BP2 ECD ECE1 ECHDC2 ECI1 ECI2 ECM2 ECT2 EDC3 EEA1 EEIG1 EFCAB13 EFCAB3 EFEMP1 EFHC1 EFNA1 EGLN2 EHBP1 EHD2 EHD4 EHMT2 EIF4EBP2 EIF5 EIPR1 ELAPOR2 ELF2 ELMO1 ELN ELP3 EMB EMC3 EML5 EMP2 ENAH ENC1 ENO1 ENO4 ENOSF1 ENOX1 ENTPD4 EPB41L3 EPB41L5 EPC1 EPDR1 EPHA4 EPM2A EPM2AIP1 EPN1 EPS8 ERCC1 ERCC6 ERCC8 ERMAP ERMP1 ERO1B ESR1 ESRRG ESYT2 ETF1 ETFA ETFB ETV6 EVA1C EWSR1 EXOSC2 EXT1 EYS F5 FABP5 FADD FADS3 FAM110A FAM13A FAM149A FAM161A FAM162A FAM171A1 FAM20C FAM222A FAM241A FAM32A FAM47E FAM89A FANCC FAR1 FAR2 FAS FASN FAT2 FAT3 FAT4 FBLN1 FBLN2 FBN1 FBXL13 FBXL18 FBXL20 FBXL22 FBXL7 FBXO11 FBXO17 FBXO21 FBXO27 FBXO46 FBXW8 FCHSD2 FFAR4 FGD4 FGD5 FGF1 FGF10 FGF7 FGR FHIP2B FHL2 FHOD1 FHOD3 FIG4 FIS1 FKBP4 FLRT2 FMNL1 FMNL2 FMNL3 FMO2 FMOD FN1 FN3K FNBP1 FNBP1L FNDC3B FOXC1 FOXJ2 FOXN4 FOXP2 FOXP4 FREM1 FRMD4A FRMD6 FRY FSD1L FSIP1 FSTL1 FSTL3 FTO FUCA2 FUS FYN GABARAPL2 GALNT1 GALNT10 GALNT13 GALNT15 GALNT16 GALNT17 GALNT8 GAREM1 GARIN1A GARRE1 GASK1B GATA3 GATAD2B GC GCA GCDH GCLM GCNT2 GCOM1 GDA GDAP2 GEM GHR GIMAP8 GINS3 GJC1 GLB1 GLIPR2 GLIS1 GLIS3 GLRA1 GLS GLUL GLYCTK GMCL1 GMDS GMFB GNA12 GNB2 GNE GNG11 GNG2 GNG7 GNPDA1 GNPTAB GNRHR GNS GOLGA2 GOLGA3 GOLGA6L7 GOLGA8A GPAM GPAT3 GPATCH11 GPBP1 GPC6 GPD1L GPHN GPI GPNMB GPR146 GPR156 GPR180 GPR39 GPT GPT2 GPX1 GRAMD1A GRB14 GRHL1 GRIA4 GRIK2 GRIN2D GRIP1 GRK3 GRK5 GRM3 GRN GRPEL1 GRTP1 GSDMB GXYLT2 GYS1 GYS2 H2AZ2 H2BC21 H3-3B HACD1 HACE1 HACL1 HADH HARS1 HBP1 HBS1L HCAR2 HDAC7 HDAC9 HDHD5 HEATR5B HECA HECTD1 HEG1 HERPUD1 HES1 HEY2 HFM1 HIBADH HIF1A HIF3A HIGD1C HINT1 HIVEP3 HK2 HLA-DMA HLA-DPA1 HLA-DQB1 HLA-DRA HLA-DRB1 HLF HLTF HMCES HMCN1 HMGN3 HMGXB4 HMOX1 HNRNPC HNRNPU HORMAD2 HOXD3 HP1BP3 HPGD HPS4 HRAS HRCT1 HROB HS2ST1 HS3ST2 HSD11B1 HSDL2 HSF1 HSF2 HSP90B1 HSPA12A HSPA14 HSPA8 HSPB7 HSPB8 HSPG2 HTRA1 HTT HYCC1 HYCC2 HYLS1 IARS2 ICAM2 ID2 IER2 IER3 IER5L IFFO1 IFITM1 IFITM10 IFITM2 IFNGR2 IFT122 IFT43 IFT46 IGFBP5 IGIP IGSF10 IL12RB2 IL15 IL16 IL17RA IL17RC IL6R IL7 ILK ILRUN ING1 INSR INTS3 INTS7 INTS9 IQCJ IQGAP1 IRAK3 IRS1 IRS2 IRX1 ISOC1 ITGA1 ITGA11 ITGA2B ITGA3 ITGA5 ITGA9 ITGAX ITGB1BP1 ITGB5 ITGBL1 ITIH5 ITPKC ITPR2 ITPRID2 IVNS1ABP IZUMO4 JAK1 JAK2 JAKMIP2 JDP2 JMJD8 JMY JPH2 JPT2 JUNB JUP KANK2 KANK3 KANK4 KAZN KCNA2 KCNB1 KCND2 KCNE1 KCNIP2 KCNK12 KCNMB3 KCNQ3 KCNU1 KCTD1 KCTD10 KCTD12 KCTD7 KCTD8 KDELR1 KDM5B KDM7A KGD4 KIAA0040 KIAA0513 KIAA1217 KIAA1671 KIAA1958 KIDINS220 KIF16B KIF19 KIRREL1 KLB KLF11 KLF12 KLF15 KLF2 KLF7 KLHL24 KLHL29 KLHL3 KLHL30 KMO KNL1 KRT5 KRTCAP2 KSR1 L2HGDH L3MBTL1 L3MBTL3 LACTB LAMA4 LAMA5 LAMB2 LAMB3 LAMTOR4 LARGE1 LARP1 LARP6 LASP1 LASP1NB LBP LBR LCA5 LCORL LCP1 LDHD LDLRAD4 LEP LGALS12 LHFPL2 LHFPL4 LIMCH1 LIN52 LIN7A LIN7B LIN9 LIPA LIPE LMBR1L LMBRD1 LMCD1 LMO7 LMOD1 LOC124900192 LONRF1 LOX LOXL1 LOXL2 LOXL3 LPIN1 LPL LRIG1 LRP1 LRP11 LRP1B LRR1 LRRC8B LRRC8D LRRIQ1 LRRK1 LRRK2 LSM4 LSM6 LTBP2 LTBP3 LTBP4 LUM LURAP1L LY86 LYRM2 LYSMD3 MAB21L1 MACF1 MACROH2A2 MADD MAFK MALT1 MAML2 MAN2A2 MAP1B MAP2K1 MAP3K20 MAP3K8 MAP4 MAP4K3 MAP4K4 MAPK10 MAPK1IP1L MAPK8 MAPRE2 MARCHF5 MARCKS MATCAP2 MATR3 MAZ MBD2 MBIP MBP MCCC1 MCF2L2 MCRIP1 MCU MDFIC MECR MED15 MED28 MED6 MED9 MEDAG MELK MEP1B MESP1 MET METTL14 METTL22 METTL2B MEX3C MFAP5 MIB1 MICAL3 MICU3 MIDEAS MINDY4 MINK1 MIS12 MIS18BP1 MITF MKLN1 MKNK2 MKX MLH3 MLLT1 MLYCD MMP16 MMP19 MMP24OS MMP27 MOB3B MOB4 MOCS1 MOGAT1 MPDZ MPHOSPH8 MPHOSPH9 MPP7 MPZL1 MRC2 MRFAP1 MRPL18 MRPL41 MRPL54 MRPS23 MRPS25 MRPS26 MRRF MRTFB MSH2 MSH4 MSH6 MSRB3 MTARC1 MTCH2 MTHFD1 MTHFD2L MTMR14 MTOR MTRFR MTSS1 MTUS1 MUC15 MUSK MVP MX2 MXD1 MXI1 MXRA7 MYC MYG1 MYL12B MYL6 MYL9 MYLIP MYLK MYO1B MYO1C MYO1D MYO1E MYO1H MYOF MYOT MYOZ2 N4BP2L2 NAA11 NAA50 NAAA NAALAD2 NAB1 NABP1 NACC2 NALCN NAMPT NASP NAV2 NBEA NBPF26 NCAM2 NCBP2AS2 NCKAP5L NCOA1 NCOA2 NDFIP2 NDRG4 NDUFA6 NDUFAB1 NDUFAF1 NDUFAF2 NDUFS1 NDUFS4 NECAB1 NECTIN3 NEDD9 NEIL2 NEK6 NELFA NELL2 NEURL2 NEXN NFATC2 NFIA NFIB NFIC NFS1 NFU1 NFX1 NID2 NINJ2 NIPAL2 NIPSNAP3B NKAIN3 NLRC4 NLRP1 NME4 NMT2 NOD1 NOMO3 NOP53 NOP58 NOTCH2 NOTCH3 NOVA1 NOX4 NPAT NPC2 NPFFR2 NPHP1 NPR1 NPR3 NPY1R NPY5R NR1D1 NR3C1 NR4A1 NR4A3 NRBF2 NRDC NRIP1 NRP2 NSD3 NSMAF NT5C2 NT5C3B NTN1 NTN4 NTPCR NTRK3 NUAK1 NUBPL NUDT16 NUDT4 NUMBL NUP153 NUP98 NWD2 OARD1 OCA2 OGA OGFRL1 OGN ORC3 ORMDL3 OSBPL1A OSBPL6 OSBPL9 OSMR OSTN OXCT1 OXR1 P2RX6 P3H2 P4HA2 P4HB PACS1 PAFAH1B1 PAIP2B PALLD PAMR1 PAPPA PAPSS2 PARD3B PARVB PAXBP1 PAXIP1 PBX4 PC PCBD1 PCBP1 PCDH18 PCDH9 PCED1B PCF11 PCGF5 PCK1 PCK2 PCLO PCMTD1 PCNT PCNX2 PCNX3 PCSK5 PCSK7 PDAP1 PDCD7 PDE3A PDE3B PDE4B PDE4DIP PDE8A PDGFD PDHB PDHX PDK2 PDK4 PDLIM1 PDLIM2 PDLIM3 PDP2 PECR PEDS1 PELI2 PEMT PER1 PER3 PERP PEX19 PEX6 PFKFB3 PFN1 PGM1 PGR PGRMC2 PHACTR2 PHACTR3 PHC3 PHF1 PHF10 PHF13 PHF19 PHF3 PHIP PHKG1 PHLDB1 PHLPP1 PHYHD1 PIBF1 PICALM PID1 PIEZO1 PIK3C2A PIK3CA PIM1 PIM3 PIP5K1B PITPNC1 PKD1L2 PKD2 PKM PKP2 PKP4 PLAAT3 PLAC9 PLAG1 PLCD3 PLD5 PLEKHA1 PLEKHG3 PLEKHG5 PLEKHG7 PLEKHH3 PLEKHM1 PLEKHO2 PLIN1 PLIN5 PLPP1 PLXDC2 PLXNA2 PLXNB2 PMEPA1 PML PMM2 PNPLA8 POGK POLE4 POLK POLR2G POLR2J3 POLRMT POU2AF3 PPA1 PPARA PPARG PPARGC1A PPARGC1B PPCDC PPFIBP2 PPIB PPIC PPIL4 PPM1H PPP1R10 PPP1R12A PPP1R13B PPP1R13L PPP1R16A PPP1R1B PPP1R2 PPP1R36 PPP1R3E PPP1R9A PPP2CA PPP2R5A PPP3CC PPP3R1 PRDM16 PRDX1 PRDX6 PRELP PRIMA1 PRKAG2 PRKAR2B PRKCQ PRKD1 PRMT3 PRMT7 PROS1 PRPF39 PRRX2 PRTFDC1 PRTG PRUNE2 PSAP PSMA1 PSMD14 PSMD2 PTBP1 PTBP2 PTCHD4 PTDSS1 PTGER4 PTGR1 PTK7 PTMA PTPDC1 PTPN11 PTPN12 PTPN3 PTPRD PTPRJ PTPRK PTPRQ PTPRU PUS7L PXDC1 PXMP2 QPCTL QTGAL QTMAN RAB11A RAB1B RAB21 RAB23 RAB28 RAB29 RAB2A RAB30 RAB31 RAB7B RAD51D RAD54L2 RADIL RANBP3L RAP1GDS1 RAPGEF4 RAPH1 RAPSN RARA RARB RARRES2 RASD1 RASGRP3 RASL10B RASSF3 RASSF6 RBBP4 RBM48 RBMS1 RCAN1 RCL1 RCOR1 RECK REL RERE REV1 REV3L RFC1 RFESD RFFL RFTN2 RFX1 RFX2 RGL1 RGMB RGS14 RGS17 RGS22 RGS3 RGS6 RHOB RHOBTB1 RHOT1 RIC3 RIC8B RIDA RIGI RILPL2 RIMBP2 RIMKLB RIN2 RIOK2 RIPOR1 RMC1 RNASE1 RND3 RNF111 RNF125 RNF13 RNF130 RNF138 RNF141 RNF144B RNF157 RNF168 RNF19A RNF32 ROBO3 ROCK2 ROR1 ROR2 RORB RORC RPA1 RPA3 RPAIN RPGRIP1L RPL19 RPL22 RPL23 RPL23A RPL28 RPL3 RPL30 RPL37 RPL5 RPLP0 RPP25L RPP38 RPS13 RPS19BP1 RPS24 RPS25 RPS28 RPS6KL1 RPS7 RRAGD RRAS2 RRBP1 RRM2B RSBN1L RSPH3 RSPO1 RSPO3 RTKN RTN1 RTN3 RUNX1 RUSC2 RYK S100A4 S100B SAMD12 SAMD4A SAMHD1 SANBR SAP130 SAP30BP SARNP SASH1 SCARA5 SCARB1 SCFD1 SCFD2 SCIN SCMH1 SCN11A SCN9A SCP2 SCRN2 SDE2 SDK1 SDR42E2 SEC22C SEC24D SEC31A SEMA3A SEMA3B SEMA3C SEMA4B SEPTIN10 SEPTIN11 SERBP1 SERF2 SERHL2 SERPINE1 SERPINE3 SERPINF1 SETD6 SETD7 SF1 SFMBT1 SFRP1 SFRP4 SFXN2 SGCB SGCZ SGIP1 SGK3 SGMS2 SGPL1 SGSM1 SH2B1 SH2D4A SH3BGRL3 SH3D19 SH3PXD2B SH3RF1 SH3RF2 SH3RF3 SHISA6 SHLD2 SHMT1 SHOC1 SHTN1 SIDT2 SIK2 SIN3A SIPA1L1 SIPA1L2 SIRT5 SIRT6 SIX4 SKI SKP2 SLBP SLC12A2 SLC12A6 SLC13A4 SLC14A1 SLC14A2 SLC15A2 SLC15A5 SLC16A10 SLC16A7 SLC19A2 SLC1A3 SLC22A23 SLC22A25 SLC22A4 SLC22A5 SLC24A3 SLC25A11 SLC25A21 SLC25A23 SLC25A27 SLC25A29 SLC25A33 SLC25A37 SLC27A2 SLC29A1 SLC2A4 SLC2A4RG SLC35A3 SLC35C1 SLC35E3 SLC35F1 SLC38A11 SLC38A2 SLC40A1 SLC41A2 SLC43A1 SLC45A4 SLC46A3 SLC4A4 SLC60A2 SLC7A1 SLC7A10 SLC8A1 SLC9B2 SLCO3A1 SLIT2 SLTM SMAD1 SMAD3 SMAD4 SMAD6 SMARCA5 SMARCD3 SMCHD1 SMIM14 SMIM15 SMIM3 SMIM36 SMIM8 SMPD1 SMYD2 SNAP23 SNCG SNED1 SNRPB SNRPD2 SNTB1 SNTG2 SNX10 SNX13 SNX25 SNX9 SOAT1 SOBP SOCS1 SON SORBS1 SORT1 SOS1 SOX5 SP100 SP4 SPAAR SPAG17 SPAG9 SPARC SPATA17 SPATA18 SPATA9 SPCS1 SPDYE2 SPECC1L SPG21 SPINDOC SPON2 SPRED1 SPRY1 SPRY4 SPTB SPX SQOR SRFBP1 SRGAP1 SRGAP2 SRGAP2C SRP14 SRRM1 SRSF1 SRSF7 SS18L1 SSBP1 SSH1 ST3GAL4 ST3GAL5 ST3GAL6 ST8SIA4 STARD13 STARD3 STAT1 STAT3 STAT4 STAT5A STAT5B STBD1 STEAP2 STIM1 STK11IP STK17A STK17B STK24 STK31 STK32A STK38L STOM STOX1 STPG2 STRBP STX11 STX17 STX2 SUCLG1 SUGCT SULF1 SURF1 SUV39H2 SVEP1 SVIP SVOP SWAP70 SYCP1 SYCP3 SYNDIG1 SYNE1 SYNJ1 SYNPO2 SYT17 TAC4 TACR1 TAF10 TAF1B TAF3 TAGLN TAGLN2 TANC1 TARBP1 TARS3 TBC1D12 TBC1D20 TBC1D22A TBC1D24 TBC1D32 TBC1D8 TBC1D9 TBCB TBL1XR1 TBX15 TBX18 TCEA3 TCERG1 TCF25 TCP10L TCP11L1 TDRP TECR TEF TEK TENM3 TENM4 TENT5A TET2 TEX14 TEX29 TEX48 TF TFCP2 TFCP2L1 TFEB TFPI TGDS TGFB2 TGFBR2 TGM3 TGOLN2 THADA THAP6 THBS1 THBS4 THRSP THSD1 THSD4 THYN1 TIAM1 TIE1 TIGAR TIGD5 TIMP2 TIPIN TK2 TLCD2 TLCD4 TLK2 TLN1 TLN2 TM2D3 TM4SF19 TM7SF2 TMA16 TMA7 TMBIM4 TMCC3 TMEM100 TMEM132C TMEM144 TMEM14A TMEM160 TMEM178A TMEM18 TMEM200B TMEM220 TMEM25 TMEM263 TMEM38B TMEM43 TMEM67 TMEM94 TMPO TMPRSS5 TMSB10 TMUB1 TNFAIP3 TNFAIP8 TNFRSF10A TNFRSF11B TNFRSF25 TNIP1 TNRC6A TNRC6C TNS3 TOB1 TOGARAM2 TOMM7 TOR1A TP53INP2 TPGS2 TPI1 TPM2 TPRG1L TRA2A TRA2B TRAK1 TRAM2 TRARG1 TRDMT1 TRDN TREH TRHDE TRIM2 TRIM24 TRIM55 TRIM6 TRIP10 TRIQK TRMT11 TRPA1 TRPC1 TRPM1 TRPM2 TRPS1 TRUB1 TSC22D2 TSEN15 TSEN2 TSG101 TSGA10 TSHZ2 TSKS TSLIG3A TSNARE1 TSPAN3 TSPAN9 TST TTBK2 TTC13 TTC36 TTC38 TTC7A TTLL7 TTN TTPAL TUBA1B TULP3 TULP4 TUT4 TWIST1 TXN TXNIP TXNRD1 TXNRD3 TYR TYROBP U2SURP UACA UAP1 UBA6 UBAP1 UBB UBE2B UBE2E2 UBE2Q1 UBE2QL1 UBL3 UBL5 UBOX5 UBR1 UBR7 UBTD1 UBXN2A UCHL1 UCHL3 UFC1 UFD1 UGT3A1 ULK1 ULK2 ULK4 UMAD1 UNC13C UNC79 UNG UPF2 UPP2 UQCRH UQCRQ URB1 USF3 USP24 USP30 USP33 USP36 USP45 USP48 UST UTP23 UTS2B VAMP2 VAMP3 VDAC1 VEGFA VGLL3 VLDLR VMP1 VSTM4 WASF3 WASHC1 WBP2 WDFY2 WDPCP WDR19 WDR35 WDR41 WDR82 WDR86 WDR93 WLS WNT11 WNT3 WTAP WTIP WWC2 WWP2 WWTR1 XKR6 XPO1 XPOT XXYLT1 XYLB XYLT1 YAP1 YES1 YPEL1 YPEL2 YPEL5 YTHDC1 YWHAG ZBED5 ZBED8L ZBTB16 ZBTB21 ZBTB4 ZBTB48 ZBTB7C ZC2HC1A ZCCHC24 ZDHHC11B ZDHHC13 ZDHHC18 ZDHHC5 ZFAND5 ZFP36 ZFP36L2 ZFTRAF1 ZFYVE16 ZFYVE21 ZHX2 ZMAT3 ZMYM5 ZNF124 ZNF134 ZNF154 ZNF19 ZNF22 ZNF23 ZNF254 ZNF256 ZNF257 ZNF302 ZNF326 ZNF331 ZNF334 ZNF345 ZNF354A ZNF397 ZNF418 ZNF426 ZNF43 ZNF442 ZNF462 ZNF467 ZNF490 ZNF546 ZNF565 ZNF583 ZNF614 ZNF627 ZNF638 ZNF644 ZNF654 ZNF667 ZNF669 ZNF670 ZNF69 ZNF737 ZNF766 ZNF780B ZNF791 ZNF793 ZNF804A ZNF844 ZNF92 ZRANB2 ZSWIM6 ZXDC
